Gene lists read by software from the paper's tables and supplementary files (Rummagene). Names were converted to human gene symbols, whatever the organism studied; row order is not kept.

Genes (525): HNRNPM, POLG2, KIF5C, GRAMD1C, CELF5, FICD, SH2B3, ONECUT3, CPB2, SAP30BP, ASPA, NME2, IGF2BP1, RMP64, PCDH7, FOXN4, TPT1, TCF3, BAZ2B, SGSM1, RPL6, HASPIN, PIP5K1C, UBE2Z, SPOP, SKI, MED28, MRM3, TRPV3, GPALPP1, ATP5MC1, RUBCNL, KCTD4, ALKBH2, ST6GALNAC2, GPD2, USP30, NOTUM, LONP1, PHETA1, DAO, KPNA3, ZMAT5, PTPRG, SSH2, CBY2, NOL11, CLRN2, FAM117A, THOC5, UQCRB, LSM7, TMEM116, MED4, PRDM16, EEF2, RNF126, HOXB4, ITGB4, RNFT2, MMD, DAPK3, CSNK1D, DOT1L, REXO1, HOXB8, GNGT2, KAT7, UTP18, CCDC122, PEX10, RHBDL3, TPGS1, NME7, PTBP1, MATK, QDPR, SCPEP1, VPS53, DGKE, RGS9, WIPI1, RPS28, SBNO2, ZC3H13, NIPSNAP1, TANC1, ACSBG2, MVK, TRPV1, EFCAB5, RPL36, UNC13D, NXN, SLC47A2, C17orf58, KLHL33, TMIGD1, ATP8B3, ABR, CTNS, CA10, ANGPTL4, CMKLR1, MYL2, TRIM47, MBD5, TNFSF11, CFAP97D1, SOX5, GALR2, EPSTI1, GTF2F2, FHIT, NAA25, SUCLA2, SLC16A6, SLCO1B3, SART3, KANSL1, SMIM20, CCDC80, HOXB7, RB1, NXPH3, MIER2, ACOX1, ARL11, FBN3, HLF, HOXB2, HOXB1, TAOK1, LMNB2, PANK4, SLC35B1, GIT1, EWSR1, ARHGAP45, UBE2O, GPS1, SPHK1, ACVR1C, HOXB3, UQCR11, CDADC1, GEMIN4, GDF6, MARCHF7, R3HDM4, CNN2, EXOC7, DOHH, DHX8, SPATA22, GABRD, ASPSCR1, CACNG5, AXIN2, MLNR, MAPKAPK5, MPP3, PRKAR1A, LRCH1, TMPRSS9, LINGO3, SVOP, MLLT1, MYL4, TAF13, TEX2, CFAP74, RAC3, CD200R1, GIT2, SRSF2, WSCD2, MAP2K2, EMC6, MYO1F, GLOD4, FBXO21, SUZ12, SCAMP4, CACTIN, MTMR3, NCAPG, RFX2, LCP1, RECQL5, NRTN, HES5, S1PR4, MRPL54, PDE3A, CFAP418, KANK3, WDR18, BCAT1, PLCH2, MFSD11, DUS1L, SH3GL1, ATG3, APOH, CAB39L, GTPBP8, VWA8, WBP2, CEP112, SLCO1A2, PYROXD1, PSMD12, ATAD5, GNA13, CDC27, UTP6, ZNF652, XCL1, NGFR, ATP1B1, SEL1L3, ILDR1, BTBD2, CHAF1A, TCHP, CCNE2, MGAT5B, MYO1H, TBXA2R, SRP68, TLCD3A, BPTF, HOXB13, ATCAY, RANBP3, PCTP, MILR1, MXRA7, CDK3, MKNK2, SSH1, LCORL, PTDSS1, LDB2, LAPTM4B, ACER1, FBF1, MICOS13, SLC25A30, NUDT15, FASN, ZBTB7A, NMRK2, HVCN1, MEOX1, TJP3, MRPL38, ORC4, HOXB9, CFAP44, MAPT, FNDC3A, SHC2, LSAMP, TIMM13, DLX3, AKAP11, DTX1, PHOSPHO1, RFC5, CACNG4, DGKH, NR4A2, HOXB5, FZR1, LRRC45, HSD11B1L, CYTIP, HECTD4, DCXR, SPTSSB, MTDH, BLMH, UNG, SLC6A4, MED13L, PKP4, RECQL, ABHD17A, FBXW8, COX11, LRG1, ANKRD24, FGF22, CSNK1G2, ELAVL1, ZDHHC23, DPT, MPND, ALDH3A2, DLX4, NCLN, ERP29, CEP95, CCDC63, NF2, NUFIP1, ITGA3, STIM2, NOS1, ENOX1, DLEU7, TEN1, C2CD4C, PLPP2, PPTC7, DDX5, APBA3, AMH, PLIN4, TRAFD1, MARCHF2, RASL10A, ERN1, ESD, ADORA2B, CD320, PPP1CC, MVP, MFSD12, PRKCA, PRKCZ, ZSWIM7, RAB11FIP4, RPH3A, TOM1L1, ERMN, CENPX, ACTL9, TIMM44, ARSG, ZAP70, PCDH17, POLRMT, GOLT1B, TBC1D19, OAZ1, KSR2, UBXN6, ADAM20, ANKRD13A, SPECC1, SIAH3, CDC34, MBTD1, MATN2, FAM222A, MBD3, IAPP, ASCC2, FAM184B, PHB1, RHBDF2, ANKRD13B, KPNA2, PLPPR3, ADAP2, SEC14L1, UQCR10, CYGB, RFNG, PRSS57, ETV4, HCN2, HELZ, CUX2, RCBTB1, HOXB6, ACAD10, CPQ, ACVR1, HDGFL2, CALCOCO2, TRIM13, RBPJ, BRAP, RNASEH2B, ANP32B, KCNRG, C17orf75, COG3, PALM, TTC34, SETDB2, SPPL2B, TRIM25, FOXJ1, BLZF1, SMURF2, ACVR2A, TMEM259, MMAB, ISCU, TRPV4, ULK2, SF3A2, BSG, SLC19A2, STXBP4, F5, DUSP3, WSB2, PHF11, FSTL3, UNK, MOB3A, DNAJC15, RUNDC3A, HMG20B, ZNF414, JMJD6, NOG, GAS2L1, SLC16A3, BOC, C13orf42, SNF8, CABP7, PLEKHJ1, LPAR6, CTXN1, ZCCHC4, TMEM100, UBB, ANKFN1, SEMA6B, ARHGEF16, NCOR1, DDX42, UBE3B, ABI3, SLC1A6, RNF157, EVPL, CCDC148, YJU2, GRIN3B, POLE4, ZNF207, LAP3, PTPN11, MMEL1, SMIM5, RER1, TNRC6C, POLR2E, SIRT6, NSRP1, AANAT, CCDC181, TIMM22, GALK1, AP1B1, COIL, BTN1A1, TSC22D1, RAX2, PIAS4, RHOT1, QTRT2, P2RX5, TESC, ITM2B, H3-3B, ADAMTS10, KCTD10, CRLF3, SLCO1C1, GNA11, TCTN1, ATXN2, ARID3A, TAX1BP3, CREB3L3, NADK, CPD, UBALD2, KIFBP, MED16, PLEKHF2, RASAL1, CORO6, GIPC3, PRPSAP1, ST6GALNAC1, TRPV2, GNB1, NEFH, EPC2, ABCA7, RAB11B, SDC2, FAM20A, SLC34A2, SPRYD7, WDSUB1, UPP2, SLC47A1, TMEM119, NFIC, CACNG1, TTC19, HTR2A, GPX4, AKAP10, CCKAR, MTERF3, CLDND1, CFD, GLTP, GOSR1, CORO1C, GIP, SOST
Column: 12864_2019_6040_MOESM2_ESM.txt--Gene_name
Caption: the proportion of the genetic variance explained by each one of the 943 non-overlapping **1**  List with the Ensembl Gene ID and the respective gene names of the 756 genes annotated within the QTL detected. (TXT 17 kb)

Paper: PMC6704653
